Paper: PMC7145763
Gene lists read by software from the paper's tables and supplementary files (Rummagene). Names were converted to human gene symbols, whatever the organism studied; row order is not kept.

Column: v1.xml-Table_1-Gene
Genes (18): ITGA10, ITGA2, ITGA3, ITGA4, ITGA5, ITGA6, ITGA7, ITGAD, ITGAE, ITGAL, ITGAM, ITGAV, ITGAX, ITGB1, ITGB2, ITGB3, ITGB5, ITGB7
